Gene lists read by software from the paper's tables and supplementary files (Rummagene). Names were converted to human gene symbols, whatever the organism studied; row order is not kept.

Genes (7): CCL11, CCL24, IL13, IL4, IL5, MUC5AC, PTGS2
Column: fimmu-08-00134.nxml--Gene
Caption: with TRIzol reagent (Life Technologies, Carlsbad, CA, USA); complementary DNA (cDNA) was generated from **1**  Primers used in real-time PCR analyses of cytokine and chemokine mRNA expression levelsCCL11CCL24COX-2Gob5Intercellular adhesion molecule 1IFN-γIL-4IL-5IL-13iNOSMUC5ACβ-Actin

Paper: PMC5303714
